Gene lists read by software from the paper's tables and supplementary files (Rummagene). Names were converted to human gene symbols, whatever the organism studied; row order is not kept.

Genes (121): TTK, ATM, ACTR2, PRKCB, MAPK11, GRK1, PRKG2, CLK1, CSNK2A2, PLK3, DAPK1, CLK2, CDK1, PDK2, CDK4, CAMK2A, PDK3, MAPK12, PRKCH, PRKACG, SRPK1, CDK9, PRKCQ, MARK1, MAPK13, PLK2, PDK4, MST1, CAMK2D, PAK2, PAK1, CSNK1E, CAMK2G, ARAF, MAP2K6, CDK16, CDK19, PKD1, CILK1, RPS6KA1, AURKA, STK39, RAF1, PRKCI, PRKCD, GSK3B, AKT2, PRKAA1, AKT3, PDK1, CAMK4, CSNK1G3, PRKACB, CDKL5, PRKCG, ACVR2B, CDK3, PRKAA2, STK24, CAMK1D, MAP2K3, PIM1, MAPK7, GSK3A, CDK7, CDK6, PDPK1, RPS6KB2, STK26, RPS6KB1, CSNK2A1, AURKB, CDC42BPB, PRKACA, UHMK1, MAPK10, PAK4, PRKG1, STK11, CDK5, RPS6KA3, AKT1, MARK3, DYRK1A, PRKDC, MAPK3, GRK2, IKBKB, NEK1, CAMK2B, ROCK1, MAPK8, ROCK2, DMPK, PRKCE, MAP2K4, CSNK1A1, PRKCZ, PRKCA, NEK2, CHUK, PAK3, RPS6KA2, CSNK1D, MAPK14, MAP2K7, CDK2, CDC42BPA, MARK4, ATR, SGK1, EIF2AK2, CAMK1, CDC7, MAPK1, PAK6, TGFBR2, HIPK2, MAP2K5, TTBK2, PLK1
Column: NIHMS1879571-supplement-Kinase_Scores_Males.xlsx-KSEA_Kinase_Scores_10-Kinase_Gene

Genes (12): PRKG1, MAPK1, CDK9, PRKCA, DYRK1A, ACVR2B, PRKCE, PRKG2, PRKACB, CDK5, MAPK7, CLK2
Column: NIHMS1879571-supplement-Kinase_Scores_Females.xlsx-KSEA_Kinase_Scores_11-Unnamed_9

Genes (1190): RALBP1, ENTPD3, OSTF1, GIT2, PLEKHA6, SLC12A5, HRH1, UBE2O, STARD10, KCTD16, LSM11, STX4, ATCAY, GGT7, DLGAP3, HNRNPL, KIF21B, PRKAG2, PRKAA1, PDE8A, SMC3, PRRT3, MAF1, CCAR2, TCF7, HDGF, MBD2, MAP1A, BNIP3, EIF4B, MAP3K13, SPAG1, GNAS, CWC22, CFL1, AGFG1, ATN1, TMSB4X, PPP1R12C, MIA3, GRM5, WIPI2, FAM177A1, RBM33, HSPA8, CTU1, UNC119, GNAO1, CLTA, SLC18A2, SLC2A13, DCLK1, MAP3K4, PLCB1, KCND2, KIF3A, RPRD2, FHIP1B, HECW1, FRMD8, HNRNPA2B1, ABLIM3, DNAJC6, ARHGEF11, ASTN1, GSK3B, TSC22D3, DMXL2, GNL1, WDR44, SLC7A6OS, DBN1, RGS12, PCM1, SLC20A2, NHERF1, ATP6V1H, DTNB, RUNDC3A, ASAP1, AFAP1, MLF2, ZSCAN18, UBR4, CAMK2B, KIF1B, MON2, PTEN, ERC1, DAB2IP, AKAP5, TAOK1, ILDR2, EIF4ENIF1, SRRM2, KANK4, SNX27, RASA3, RPS6KC1, ARFGAP1, PCDH8, GDAP2, MTFR1L, HABP4, GPR158, CACNA1E, GIGYF1, KCNB2, BAZ1B, ADCY2, FNDC5, MLIP, RPLP0, KARS1, PTPN3, HNRNPLL, DENND1B, SLC24A2, PDE7B, RUSC2, DNM1, DPYSL3, MAP4K4, SEMA4D, WDR41, DENND1A, RNF20, NMT2, HNRNPD, KAT7, RAPGEF1, RFC1, DDX42, RPH3A, SLC4A10, AHCYL2, RIMS4, OSBPL8, BIRC6, CC2D1A, PBDC1, USP9X, COPS3, ATP5F1B, LEMD3, RRAS2, SRSF7, FARP1, SLC9A1, SCG2, PLPPR4, NPM1, INPP5J, CELSR2, SNTA1, KCNT1, SHISA6, USP34, GAS2L1, CLASP1, ADD1, SASH1, CRK, ZNF219, MFF, TTBK1, BCR, LIMK1, KCNH1, ZFPM1, RERE, PITPNC1, SLC6A17, JPH4, WDR37, STX1A, ARRB1, ATP8A1, YWHAG, CTNNA2, STOX2, ARHGAP23, STXBP1, PEX19, SYNE1, BCAN, PHACTR2, CTNND1, SLC7A14, TAF1, ARFGEF3, WWC2, MAPK1, SLITRK1, SLC20A1, BOP1, OSBPL10, DCLK2, DRP2, PCYT1B, NRDC, IVNS1ABP, SPTBN1, SON, SYNGAP1, LRFN4, ZC3H18, C2CD4C, SLC1A2, KCNJ3, SIRT2, SYN1, AHNAK, CEP170, EEF1D, PLEKHF2, XRN2, MYH10, AMPH, EIF4G3, CACNG8, KCNH5, SRPK1, ITPKB, MARK3, GAB2, CNKSR2, PHF2, NOP56, PACSIN1, RPS3A, PLEC, NFIA, LRP1B, HERC1, DLC1, PRPF3, GABBR1, FAM171A2, KLC2, CERT1, MAP3K12, MYH14, OTUD5, VCP, PAF1, ATP8A2, BOD1L1, JPH1, DLGAP4, ABLIM2, CCDC88A, FBXO41, HEPACAM, ARHGAP25, SYT3, FAM219B, PDCD5, SLC23A2, GPHN, CLASRP, SEMA4A, OXSR1, LARP1, SLC12A6, TBC1D2B, CHD3, TJP1, PTGES3, PGRMC1, SLC16A1, TCF20, CDS1, PTK2, ERMN, THRAP3, KCNK1, ATP2B1, RIMBP2, CYTH2, FIP1L1, TMEM108, ADNP, SNRNP70, HEXIM2, CHAT, IRF2BP1, PPM1E, CDH10, DYNC1I1, NOS1AP, MAP4, USP47, CHKB, RABGAP1, RIC8B, VCL, SLC6A11, LIMCH1, CDC42BPA, LARP7, LRRFIP1, SCAMP3, GATAD2B, ARHGAP39, SRSF10, ADGRL1, CSTF3, SLC4A4, SLC39A10, FSD1L, DYNC1LI2, APC, CHAMP1, PPIG, TPBG, GPR162, PDHA1, CAP2, SGTA, PRPF38A, ADRA2A, CNOT3, CSPG5, RIC8A, ABCD2, SIPA1L2, GBF1, CACNG2, TTC7B, TAOK3, CSDE1, BLTP3A, IRS2, EIF4G1, RC3H1, HSPA12A, CEP170B, RETREG2, NUCKS1, KCNV1, PREX1, PNN, ITSN1, GRIP1, BCKDHA, PALM2AKAP2, AKAP9, LNPK, SFR1, MTCL1, PSD, NBEA, AQP4, ZCRB1, PDZD8, MTPN, TMEM245, KRI1, UNC13A, NBAS, TXLNA, FOXK1, DGKH, SV2A, VAT1L, EHBP1, CADM3, TJP2, HSP90AB1, FAM131B, CEP41, CDK17, MAP6D1, BUD13, MFAP3L, GPM6A, PHIP, ZEB2, MAP1S, HOOK3, MARCKS, SYT1, SEC31A, ZRANB2, MTSS2, PLPP6, SLC39A6, CS, ZBTB22, PEX5L, PPME1, NCAM1, HUWE1, CDK11B, RETREG3, STK32C, SLK, ANK2, SPEG, FXYD7, CDK9, CDK13, PAK6, CACNA1B, EXOC6, CMTR1, SAAL1, IQGAP2, ZBTB18, SRCIN1, SYNJ1, MAP1B, TANC2, PSEN1, LURAP1, SOD1, TENM1, ABCA2, ATXN2, LINGO1, ACAP2, PANK2, UBE2E2, DCAF6, TRIO, PRRC2B, DDX54, DDHD1, SRGAP3, PURB, PPM1G, JAKMIP3, ARAF, PDCL, ANP32B, RALGAPB, CHD2, EVI5, PCDH7, PSMA1, RABL6, CLIP2, RBM10, CACNB3, EHD2, ADGRL3, ABCC8, BNIP3L, KCNQ5, ARMC10, AKAP8L, PLCL2, CAMSAP2, DIRAS2, CDH6, TCEAL6, SYN2, AMER2, ACO2, CTNNA1, ERBIN, SH3BP5L, KIF21A, PDAP1, PRICKLE2, BIN1, MON1A, ZFYVE28, ZC3H13, STMN1, RAB36, RAPH1, HDGFL2, IQSEC1, CBX3, SORT1, KCNA3, JAKMIP2, RANBP3, ACAP3, TRA2A, STRIP2, SEC62, R3HDM1, L1CAM, U2AF2, SYT2, DDX24, NUMB, CASK, BEGAIN, EEF1B2, DENND5B, VPS4B, DNAJC21, LMNB2, PRRC2C, STXBP5, CDKL5, MB21D2, NSRP1, BRAP, ACACA, SYN3, FRY, SRSF9, SF3A3, NUDT10, OXR1, NOP58, CADM2, STK4, MAP9, VPS50, PHF14, SH3GL3, PID1, CNTNAP1, WBP11, PPP6R2, MINK1, SNX24, TFIP11, ARHGAP12, LPIN2, CBX5, MGRN1, PI4K2A, SYNPO, VANGL1, USP7, TUBB2A, RPS6, FZD3, HNRNPUL2, TSC1, NRGN, CCSAP, CACNA1C, CAMK2A, BMPR2, PLCH2, TMEM163, BAG6, LMBRD1, TOM1L2, PRKCE, GAPVD1, CLIP3, CDKN1B, DHX9, ARHGAP32, SLC1A3, ARVCF, ANK3, MTMR7, MINDY1, PRKCG, XPR1, ELAVL4, UPRT, CANX, BRSK1, FLCN, PTPRN2, CCDC85B, MYCBP2, PPP1R10, CHMP2B, IMPACT, PURG, FAM169A, TEX2, OSBP, ATP1A3, PDE4D, CTPS2, PSD3, PRRC2A, IFT38, NIPBL, CIC, SPEN, BPTF, ATP2B3, ATP2A2, LYSMD2, EIF5B, TACC1, CTPS1, SNAP25, CHD1, RRP12, PALM3, POLR3C, AHI1, LANCL2, TRIP12, RTN3, CACNB4, MPP2, SLC35A5, PPP1R12A, TAGLN3, HID1, TSR2, KCNC2, GPS1, PCDH1, RFTN2, CLDN11, ABLIM1, RASIP1, VCAM1, DGKG, PPP1R9A, MACF1, R3HDM2, BASP1, PAK1, AKAP8, ATXN2L, HDGFL3, MARK1, PFKP, ATRX, MBP, ADRB1, RALGAPA1, AHCYL1, BCAM, REPS2, TMX1, RANBP10, SEPTIN2, GRK2, NDEL1, NSF, RBM5, ABR, KCNJ16, CRHR2, RNPS1, EPB41L1, AGAP3, ARHGEF26, DBNL, UTP18, LARP4B, MADD, NLGN3, RAP1GAP2, NUP98, NEK1, NEDD4L, KPNA3, TOMM20, GRIPAP1, NPDC1, DLG1, NHSL2, AKAP12, SOWAHB, MLLT1, SMIM13, RSRC2, TRIM2, CARHSP1, NEFM, CRACDL, CLINT1, STIP1, IRF2BPL, PPP6R3, ACTB, SEPTIN7, RASAL2, ARHGAP45, CHGB, THUMPD1, SLC4A1AP, PITPNM3, FYN, SMARCAD1, RBM6, NOLC1, EFR3B, TNIK, ARHGEF2, PDCD4, CASKIN2, RMDN3, MOBP, WWOX, ATP1A2, CAAP1, SMARCC2, NDRG1, TLE5, ZFYVE19, DST, ZC3HC1, CBLB, ACLY, RASGRF2, NOP14, SREK1IP1, ARHGEF12, RPL6, ABCF1, SHC3, PRKAR2B, COIL, BLTP3B, DLGAP2, TTYH3, HECW2, RALY, OSBPL6, CPEB3, CDK14, SGIP1, ADD2, RAB8A, FAM219A, PPP1R11, C2CD5, TAF6, SGSM1, MICAL3, PITPNM2, CDC42EP4, DDA1, LIN7B, PRPF40A, IFT54, SPTBN4, SF3B2, RABGEF1, RPLP1, PRKAR1B, DYNC1LI1, CSNK1E, PGBD5, USO1, HMGA1, KIF1C, WDR26, TMED8, SYT7, CNTNAP2, ATP1A1, TBR1, PHF24, SPAST, FBH1, AHCTF1, DLG2, PDE4B, SPTAN1, IGF2R, INKA2, CCSER2, ATAT1, DYNC1I2, BRSK2, CYB561, GATAD2A, CYLD, BCLAF1, PRKAR1A, LMO7, ADGRB3, DBNDD2, PPP2R5E, CDH9, PHYHIPL, LLGL1, FXR2, ALKBH5, MAST1, CORO7, NHSL3, LYST, BCL11A, DENND5A, PLPPR3, RPL22L1, SIPA1L3, JCAD, LRRC7, ZNF609, RGS17, CLNS1A, CACNB1, LARP1B, BCL7A, TRPM3, SPTB, CAMKV, WNK3, ERC2, RGS14, RIMS3, GNG12, CHGA, INF2, RSF1, PPP2R5D, HTATSF1, CTR9, PPP1R21, NCOR2, P2RY12, PPP1R1B, SHANK2, FUNDC1, SAMD14, RFFL, USP24, DTD1, VAMP4, SORBS2, OSBP2, ADD3, YJU2, KCTD12, SCAF1, HMGA2, CAVIN1, CPD, ZC3H4, FKBP15, NEO1, SRRM1, NRCAM, USP15, CADM1, DTNBP1, AKT1S1, NUFIP2, ARHGAP27, HSP90AA1, GPM6B, HDAC2, STXBP5L, HNRNPK, SETD2, GABRA3, GSE1, PTPN23, SH2B1, CDC26, DAPK3, RTN4, GIGYF2, EVA1A, PHAX, PDE4A, FGF13, NECTIN1, CAND1, ZMYM4, FYRD1, MYO5A, TPPP, RIMS1, TP53BP1, SPIRE1, KDM1A, AAK1, REPS1, EIF5, NDRG2, STMN3, JMY, RNF11, SMPD3, PPFIA3, SRGAP2, FAM13C, ENO1, HSPA12B, CLCN6, PJA1, KCNMA1, LRATD1, SH3PXD2A, GAP43, DYRK1A, STIM2, EVL, GPN1, GRIN2B, PKN1, AREL1, GRIN2A, PPP1R7, MRE11, NDRG3, MAP2, PARD6A, DPYSL5, ACIN1, GPR137C, CTTNBP2, CAMKK1, SRSF11, CNBP, ABL2, SCN2A, KIAA1217, TSPYL2, SVOP, UBXN6, GPRIN1, WNK2, SF1, EPB41L3, DMWD, TCEAL5, YTHDC2, PDS5B, CCDC6, ARHGAP5, FBXW9, PPP1R2, CROCC, API5, ZBTB16, SNX21, MLLT6, PEX1, SBF1, SRSF2, HMGN1, APBA1, GRK6, RAP1GAP, TPD52L2, DAXX, EDC4, DLGAP1, FAT4, SCAF11, GIT1, YWHAZ, FTO, PUM2, PCIF1, DOCK7, GTF2F1, MARCKSL1, ARID4B, AP3D1, RAB11FIP5, CACNA1A, PRKACB, USP5, SHANK1, EIF2B5, GRM3, CDC34, WAPL, ADCY9, ASAP2, STIM1, CNOT12, SRGAP1, YWHAB, EPS8, AKAP10, H2AX, SCN1A, ARHGAP33, PCYT1A, LEO1, PRKAA2, SPARCL1, BRAF, TMPO, PEA15, SLC7A8, RIMS2, PCDH9, RBM17, BSN, FRA10AC1, XIAP, CMTM4, MYRIP, MAST3, HCN2, NAV1, MCRIP1, CX3CL1, AGAP1, PRRT2, MYH9, CHRM3, TBCB, SHANK3, RBMX, SRSF4, CCDC177, ERCC4, ELFN2, FMN2, PKP4, DMTN, VAMP2, ANLN, NRBP2, ZNRF2, CLASP2, HIRIP3, CBARP, LUC7L3, NACAD, ARHGEF28, MAPK10, CASC3, KCNQ2, NCKIPSD, MED1, MTCL3, STX1B, MEF2C, PCLO, TOX4, ATL1, DACT3, AFDN, NSMF, UFL1, SIPA1L1, YBX1, SLC45A4, AP3B2, NFASC, VPS4A, CRMP1, ISLR2, USP20, KALRN, SCRN1, EPN2, KLC1, GPATCH8, SPHKAP, BCAS1, SF3B1, PRP4K, ADGRB2, KCNH7, HNRNPC, EIF3B, DNMT3A, MPRIP, MECP2, TRPM7, SERTM1, STX12, MGAT3, TRIQK, MAP7D2, TOP2B, PSMA3, PTGES3L, ARL13B, MAPT, DRD1, FGD2, ARHGAP21, BTBD8, TRAPPC12, GPRIN3, CLMN, GTPBP1, ACBD5, ARPP21, AVEN, SUSD5, TMEM132E, LRRFIP2, STK39, NMD3, WAS, MCM2, PACS1, KAZN, GJA1, REXO1, SSRP1, GPRASP1, CAMK2D, VPS26A, GLCCI1, PIP5K1C, HSPH1, PTPRZ1, CADM4, TXNL1, LRRC75A, NEXN, JPT1, TTC9B, DLG3, SRSF1, STK11IP, FNBP1, SPATA2L, IGSF9B, C2CD2L, RPLP2, ANKRD63, STT3B, KCNQ3, PSIP1, RYR2, UHRF2, TRIM46, IWS1, DPP10, PAK5, CCDC25, WAC, RELL2, ADAM22, DEK, HNRNPH1, AGAP2, NEDD4, DKC1, MYO18A, NUCLEOLIN, TCEAL3, NOL8, CDS2, PHF8, LRP12, HIVEP2, HNRNPA1, MAP2K4, BCL11B, MYH11, COTL1, NACA, TUBA4A, AP1S1, SH3KBP1, PDCL3, ATP2B2, TRA2B, TMEM200C, RNMT, FSD1, MINAR1, SNAP91, BRWD1, KBTBD11, APPL2, SYT17, HACD3, SEPTIN4, CCDC85A, NEFH, PRCC, IQSEC2, PALM, RUFY3, NCOA7, CTNND2, TRIM3, DPYSL2, TRIM9, CHM, NCOA5, BIVM, ZFAND5, ARMCX3, STRN, SKIC2, ZNF148, LBR, PTPRA, SPTBN2, MATR3, RELCH
Column: NIHMS1879571-supplement-KSEA_males_Input.csv--Gene; NIHMS1879571-supplement-KSEA_females_input.csv--Gene

Paper: PMC10569410
